Paper: PMC12000243
Source: Rummagene, which extracts columns of genes from supplementary tables. Genes are given as human symbols even where the study used another organism, and not in the table's order.

Column: ALZ-21-e70155-s001.pdf-36-Gene_symbol
Genes (5): ASPA, FBXO17, LYZL2, PTPRE, RORA
